Paper: PMC11989259
Gene lists read by software from the paper's tables and supplementary files (Rummagene). Names were converted to human gene symbols, whatever the organism studied; row order is not kept.

Column: ijms-26-03287.nxml-Table_1-Gene_Name
Genes (9): A1CF DNAJC12 LEMD1 MMP12 NFIB PCDHB3 PPP1R1B VGLL3 VLDLR
